Paper: PMC3287918
Source: Rummagene, which extracts columns of genes from supplementary tables. Genes are given as human symbols even where the study used another organism, and not in the table's order.

Column: 1753-6561-5-S9-S78.nxml--Gene
Caption: significant p-value for each causal gene observed in each analysis is shown in Table **3**  Observed p-values of causal genes in each tested approach and, when applicable, the genetic variant detectedAKT3BCL2L11ELAVL4HSP90AA1NRASPIK3C2BPIK3C3PIK3R3PRKCAPRKCB1PTK2PTK2BRRASSHC1SOS2
Genes (15): HSP90AA1, SHC1, RRAS, SOS2, PIK3R3, PRKCA, BCL2L11, PIK3C3, AKT3, PTK2B, PTK2, NRAS, PRKCB, ELAVL4, PIK3C2B
